Gene lists read by software from the paper's tables and supplementary files (Rummagene). Names were converted to human gene symbols, whatever the organism studied; row order is not kept.

Genes (464): A2ML1 ABCA13 ABCC1 ABCC5 ACTA1 ACTN2 ADAM23 ADAMTSL4 ADAP2 ADD2 ADH7 AKR1C1 AKR1C2 AKR1C3 ALCAM ALDH1A1 ALDH3A1 ALOX12B ALOX15 ALOXE3 ALS2CL ANKRD22 ANXA1 APOBEC3A AQP3 ARFGEF3 ARHGEF26 ARHGEF37 ARNT2 ASPRV1 ATP1A2 ATP2A1 ATP6V0E2 B4GALNT4 B4GALT4 BATF2 BCAT1 BEX2 BEX4 BICDL2 BMP7 BPIFB1 C19orf33 C1orf115 C1orf116 CA2 CALB1 CALML3 CARHSP1 CASP1 CASP14 CASP4 CAVIN2 CBX2 CCDC190 CCL20 CCL21 CD177 CDA CDSN CEACAM19 CEL CES1 CHPT1 CHRM3 CHST7 CILK1 CITED4 CKM CLIC3 CLIC6 CLTB CNFN CNTNAP2 COL17A1 COL9A2 CP CPLX2 CRABP2 CRCT1 CRNN CSRP3 CST6 CSTA CSTB CWH43 CXCL10 CXCL11 CYP26A1 CYP26B1 CYP2S1 CYP4F11 CYP4F22 CYP4F3 CYSRT1 DDN DDX60L DEFB1 DEFB4A DES DHRS1 DIPK2A DMKN DSC1 DSC2 DSG1 DUOX1 DUOXA1 ECM1 EDIL3 EEF1A2 ELAPOR1 ENO3 EPCAM EPGN EPHA7 EPHX1 EPPK1 EPS8 EPS8L1 EPSTI1 EREG FABP4 FABP5 FADS1 FADS2 FAM25A FAM3B FGF19 FGFBP2 FGFR2 FLG FLNC FLRT3 FLVCR1 FOXA1 FRAS1 FREM2 FZD7 G6PD GABRP GALNT6 GBP1 GBP5 GCLC GCLM GCNT2 GDA GJB2 GJB6 GLI2 GNLY GOLGA7B GPC3 GPR15LG GPR160 GPR68 GPX2 GSDMA GSDMC GSTA1 GSTM1 GSTM2 GSTM3 GSTM4 HEPHL1 HEY1 HOPX HSPB6 HSPB7 IFI27 IFI6 IFIH1 IFIT1 IFIT2 IFIT3 IGF2BP1 IGF2BP3 IGFBP6 IL18 IL1B IL1RN IL36G IL36RN IRF7 ISG15 ISG20 IVL KCNE3 KCNK6 KCNS3 KIAA1549 KLHL13 KLHL23 KLHL24 KLHL41 KLK10 KLK12 KLK13 KLK14 KLK5 KLK6 KLK7 KLK8 KPRP KRT1 KRT10 KRT13 KRT14 KRT16 KRT17 KRT19 KRT6A KRT6B KRT6C KRT7 KRT75 KRT78 KRT8 KRT80 KRTDAP LAMA1 LCE3A LCE3D LCE3E LCN2 LDOC1 LGALS7 LGALS7B LGALSL LGR6 LIPG LMOD2 LMOD3 LOXL4 LRRC4 LY6D LY6G6C LYNX1 LYPD2 LYPD3 LYPD5 MAB21L4 MAL MAP1B MB MCF2L MDGA1 MECOM MEF2C MEST METRNL MEX3A MGST1 MMP1 MMP10 MRAP2 MROH6 MSMB MT1E MT2A MUC21 MUC4 MUC5B MUC7 MXD1 MYB MYBPC2 MYH11 MYH2 MYH7 MYL1 MYL11 MYL2 MYO5C MYOM3 MYOT NCCRP1 NEB NEFH NELL2 NIPAL4 NOD2 NOS2 NPR3 NRAP NRCAM NRN1 NTRK2 NTS NUP210 OASL OLFM1 OSGIN1 OTX1 PANX2 PAQR5 PARM1 PBX1 PCDH19 PDZK1IP1 PELI2 PGLYRP4 PGRMC1 PHGDH PI3 PIR PKP3 PLA2G4D PLA2G4E PLAC8 PLEKHG4 PLK2 PNCK PNLIPRP3 PODXL2 PRAME PRKX PRR9 PRSS21 PRSS27 PRSS3 PTCH1 PTGR1 PTGS1 PTK6 PTN PXYLP1 PYGM RAB3B RAB6B RASSF9 RHCG RHOD RIGI RIN1 RNASE7 RRAD RSAD2 S100A12 S100A14 S100A2 S100A7 S100A7A S100A8 S100A9 SAA1 SACK1A SACK1E SAMD12 SAMD9 SBK1 SBSN SCEL SCN9A SCNN1D SCUBE3 SDCBP2 SDK1 SDR16C5 SDR9C7 SEMA6A SEMA6D SERPINB1 SERPINB2 SERPINB3 SERPINB4 SERPINB7 SERPINI1 SFN SH2D5 SHISA2 SIX4 SLC28A3 SLC29A4 SLC35G1 SLC4A11 SLC5A1 SLC6A14 SLC7A11 SLN SLPI SLURP1 SOSTDC1 SOX13 SOX2 SOX21 SPINK5 SPINK6 SPINK7 SPNS2 SPRR1A SPRR1B SPRR2A SPRR2B SPRR2D SPRR2E SPRR2F SPRR2G SPRR3 SPTLC3 SRL STAC3 STAG3 STC2 STEAP4 SULT2B1 SUSD4 SYCP2 TBX2 TCAP TCIM TCN1 TENT5B TFRC TGM1 TGM3 THSD1 TKTL1 TMEM116 TMEM158 TMEM184A TMEM40 TMEM54 TMEM79 TMPRSS11D TMSB10 TNNC1 TNNC2 TNNI1 TNNI2 TNNT1 TNNT3 TOR4A TRDN TRIM2 TRIM22 TRPV3 TSPAN18 TSPYL5 TUBA4A TUBB2A TXNRD1 TYMP UCHL1 UGT1A6 UGT1A7 UGT8 UPK1B UPP1 USP2 VEGFC VSIG10L WARS1 WFDC12 WFDC5 WIF1 WNK2 XDH XIRP1 XIRP2 ZBTB10 ZBTB7C ZDHHC2
Column: aging-13-202808-s002.doc-0-Differential_expressed_genes
Caption: 263 down-regulated genes in RIPK2 high expression samples when compared with low expression samples (**Supplementary Table 1**)

Paper: PMC8064209
